Source: Rummagene, which extracts columns of genes from supplementary tables. Genes are given as human symbols even where the study used another organism, and not in the table's order.

Genes (13): APC, ATM, BRCA1, BRCA2, CDKN2A, EPCAM, MLH1, MSH2, MSH6, PALB2, PMS2, STK11, TP53
Column: v1.xml-Table_4-Unnamed_0

Paper: PMC8563400
